Source: Rummagene, which extracts columns of genes from supplementary tables. Genes are given as human symbols even where the study used another organism, and not in the table's order.

Genes (351): ABCF1, ACAP1, ACTB, ALG13, AMD1, ANAPC16, ANKRD11, ANKRD12, ARHGAP45, ARID4B, ARID5A, ARL6IP1, ARPC3, ATP1A1, ATP2B1, ATP5F1B, ATP5F1E, ATP5MK, ATP6V0D1, BATF, BAZ1A, BBX, BCAP31, BCAS2, BIN2, BIRC3, BLOC1S1, BRD2, BTG2, BZW1, C1orf162, C6orf62, CALR, CAPZA1, CAPZB, CASP3, CASP8, CBX6, CCND3, CCNH, CCNL1, CCT2, CD164, CD27, CD3D, CD3E, CD3G, CD52, CD6, CD83, CD8B, CDC42, CDC42SE2, CELF1, CHCHD7, CHD1, CHD2, CKS2, CLK1, CNBP, CNOT6L, COPB1, CORO1A, CORO1B, CSDE1, CYBA, DAD1, DDIT3, DDX21, DDX24, DDX39A, DHX36, DHX9, DNAJB6, DNAJC3, EEF2, EEIG1, EIF1, EIF1B, EIF4G2, EIF4H, EIF5, ELF1, EOLA1, ETF1, EVL, FAM133B, FMC1-LUC7L2, FOS, FTL, G3BP1, G3BP2, GADD45B, GAPDH, GIMAP4, GIMAP7, GLIPR1, GMFG, GNG2, GNL3, GOLGA4, GOLGB1, GPBP1, GPBP1L1, GPR132, GPR183, GPSM3, GSPT1, GTF2B, H2AZ1, H2AZ2, H4C3, HBP1, HCST, HERPUD1, HIF1A, HNRNPAB, HNRNPF, HNRNPH1, HNRNPK, HNRNPU, HSPA9, HSPE1, HSPH1, ICOS, IDI1, IFI44L, IFITM2, IFNGR1, IFRD1, IK, IL27RA, IL2RG, ILF2, INPP4A, INSIG1, IRF1, ISCA1, ISG20, ITM2B, JMJD1C, JOSD1, JPT1, KDM6B, KLF2, KMT2E, KRAS, LAMTOR4, LBH, LDHA, LIMD2, LMNA, LRRFIP1, LSM14A, LSP1, LTAP1, LTB, MANF, MAP1LC3B, MAPK1IP1L, MAPRE1, MARCHF6, MARCKSL1, MATR3, MCL1, MICOS10, MIDEAS, MIDN, MORF4L2, MPC2, MRPS18C, MT-ATP6, MT-CO1, MT-ND4, MTHFD2, MYL12A, NABP1, NAMPT, NANS, NASP, NDFIP1, NDUFA3, NDUFB1, NDUFS3, NDUFV2, NEU1, NFATC1, NFE2L2, NFKB2, NFKBIA, NOP56, NOP58, NOSIP, NR1H2, NR3C1, NR4A1, NRBF2, NUCLEOLIN, OAT, OSBPL8, PABPC1, PAFAH1B1, PAIP2, PASK, PCBP1, PCM1, PDCD4, PDE3B, PDIA3, PER1, PFDN2, PFN1, PHLDB3, PIM1, PIM2, PIM3, PLEKHB2, PNPLA8, PNRC1, POLD4, PPIL4, PPP1CA, PPP1CB, PRDX2, PRP4K, PRRC2C, PSMB10, PSMD12, PSME1, PTP4A1, RAC1, RAC2, RALA, RANBP3, RANGAP1, RAP1B, RASA3, RASGEF1B, RB1CC1, RBM25, RBM39, RBM8A, REL, RELA, RELB, RHBDD2, RNASET2, RNF125, RNF168, RPL36A, RPL7L1, RPS10, RSRC2, RSRP1, S100A10, S100A4, S100A6, SAFB, SAFB2, SAMSN1, SAR1A, SARAF, SELENOT, SELENOW, SELL, SERF2, SERINC1, SERTAD1, SF1, SF3B1, SFPQ, SH2D1A, SH3BGRL3, SIAH2, SIRAL2, SKIL, SLBP, SLC25A3, SLC3A2, SLC71A1, SMARCA5, SMDT1, SNAPC1, SNRNP40, SNRPG, SNU13, SNX9, SOCS1, SOCS3, SPOCK2, SQSTM1, SRPRA, SRSF11, SRSF6, STK17A, STK17B, STRAP, STX5, SUB1, SYAP1, TAGAP, TAGLN2, TAP1, TBC1D15, TBCA, TGIF1, TLE3, TLE5, TMBIM6, TMSB10, TMSB4X, TNFAIP3, TNFRSF1B, TOB1, TOB2, TPM4, TRAF3IP3, TRAF4, TSC22D3, TSPO, TSPYL1, TSPYL2, TSTD1, TTC3, U2AF1, UBC, UBE2A, UBE2B, UBE2D3, USP14, USP16, USP3, USP36, USP47, VAMP2, VAMP8, VCP, WDR33, WTAP, XAB2, XRCC6, YIPF5, YTHDC1, YTHDF2, YWHAE, ZBTB1, ZEB1, ZFAND5, ZFAND6, ZFP36L1, ZNF267
Column: Table_2.xlsx-CD4_T_cells-SYMBOL
Caption: vs. after seroconversion (these DEGs are indicated in red in Figures 2A, B and **Supplementary Table 2**)  List of DEG classified as active CeD markers per cell-type  Click here for additional data file

Genes (336): ACAP1, ACTB, ALG13, AMD1, ANAPC16, ANKRD11, ANKRD12, ARHGAP45, ARID4B, ARID5A, ARL6IP1, ARPC3, ATP1A1, ATP2B1, ATP5F1B, ATP5F1E, ATP5MK, ATP6V0D1, BATF, BAZ1A, BBX, BCAP31, BCAS2, BIN2, BIRC3, BLOC1S1, BTG2, BZW1, C1orf162, C6orf62, CALR, CAPZA1, CAPZB, CASP3, CASP8, CBX6, CCND3, CCNH, CCNL1, CCT2, CD164, CD27, CD3D, CD3E, CD3G, CD52, CD6, CD83, CD8B, CDC42, CDC42SE2, CELF1, CHCHD7, CHD1, CHD2, CKS2, CLK1, CNBP, CNOT6L, COPB1, CORO1A, CORO1B, CSDE1, CYBA, DAD1, DDIT3, DDX21, DDX24, DDX39A, DHX36, DHX9, DNAJB6, DNAJC3, EEF2, EEIG1, EIF1, EIF1B, EIF4G2, EIF4H, EIF5, ELF1, EOLA1, ETF1, EVL, FAM133B, FOS, FTL, G3BP1, G3BP2, GADD45B, GAPDH, GIMAP4, GIMAP7, GLIPR1, GMFG, GNG2, GNL3, GOLGA4, GOLGB1, GPBP1, GPBP1L1, GPR132, GPR183, GSPT1, GTF2B, H2AZ1, H2AZ2, H4C3, HBP1, HCST, HERPUD1, HIF1A, HNRNPAB, HNRNPF, HNRNPH1, HNRNPK, HNRNPU, HSPA9, HSPE1, HSPH1, ICOS, IDI1, IFI44L, IFITM2, IFNGR1, IFRD1, IK, IL27RA, IL2RG, ILF2, INPP4A, INSIG1, IRF1, ISCA1, ISG20, ITM2B, JMJD1C, JOSD1, JPT1, KDM6B, KLF2, KMT2E, KRAS, LAMTOR4, LBH, LDHA, LIMD2, LMNA, LRRFIP1, LTAP1, LUC7L2, MAP1LC3B, MAPK1IP1L, MAPRE1, MARCHF6, MARCKSL1, MATR3, MCL1, MICOS10, MIDEAS, MIDN, MORF4L2, MPC2, MRPS18C, MTHFD2, MYL12A, NABP1, NAMPT, NANS, NASP, NDFIP1, NDUFA3, NDUFB1, NDUFS3, NDUFV2, NFATC1, NFE2L2, NFKB2, NFKBIA, NOP56, NOP58, NOSIP, NR1H2, NR3C1, NR4A1, NRBF2, NUCLEOLIN, OAT, OSBPL8, PABPC1, PAFAH1B1, PAIP2, PASK, PCBP1, PCM1, PDCD4, PDIA3, PER1, PFDN2, PFN1, PHLDB3, PIM1, PIM2, PIM3, PLEKHB2, PNPLA8, PNRC1, POLD4, PPIL4, PPP1CA, PPP1CB, PRDX2, PRP4K, PRRC2C, PSMB10, PSMD12, PSME1, PTP4A1, RAC1, RAC2, RALA, RANBP3, RANGAP1, RAP1B, RASA3, RASGEF1B, RB1CC1, RBM25, RBM39, REL, RELA, RELB, RHBDD2, RNASET2, RNF125, RNF168, RPL36A, RPL7L1, RPS10, RSRC2, RSRP1, S100A10, S100A4, S100A6, SAFB, SAFB2, SAMSN1, SAR1A, SARAF, SELENOT, SELENOW, SELL, SERF2, SERINC1, SERTAD1, SF1, SF3B1, SFPQ, SH2D1A, SH3BGRL3, SIAH2, SIRAL2, SKIL, SLBP, SLC25A3, SLC3A2, SLC71A1, SMARCA5, SMDT1, SNAPC1, SNRNP40, SNRPG, SNU13, SNX9, SOCS1, SOCS3, SPOCK2, SQSTM1, SRPRA, SRSF11, SRSF6, STK17A, STK17B, STRAP, STX5, SUB1, SYAP1, TAGAP, TAGLN2, TBC1D15, TBCA, TGIF1, TLE3, TLE5, TMBIM6, TMSB10, TMSB4X, TNFAIP3, TNFRSF1B, TOB1, TOB2, TPM4, TRAF3IP3, TRAF4, TSC22D3, TSPO, TSPYL1, TSPYL2, TSTD1, TTC3, U2AF1, UBC, UBE2A, UBE2B, UBE2D3, USP14, USP16, USP3, USP36, USP47, VAMP2, VAMP8, VCP, WDR33, WTAP, XAB2, XRCC6, YIPF5, YTHDF2, YWHAE, ZBTB1, ZEB1, ZFAND5, ZFAND6, ZFP36L1, ZNF267
Column: Table_2.xlsx-CD4_T_cells-ENSEMBL

Genes (332): ABT1, ACTB, AIF1, ALG13, ALOX5AP, AMD1, AREG, ARHGDIB, ARHGEF1, ARID4B, ARL6IP1, ARPC1B, ARPC3, ARPC4, ATF4, ATP1A1, ATP5F1E, ATP5ME, ATP6V0E1, BIN2, BIRC3, BRD2, BZW1, C12orf75, C1orf21, CALM2, CAMK4, CASP3, CCL4, CCL5, CCNI, CCNL1, CCR7, CCT2, CD2, CD37, CD3D, CD3E, CD3G, CD52, CD55, CD74, CD83, CD8A, CD99, CDC42, CENPC, CFL1, CHD1, CHD2, CHIC2, CIB1, CKLF, CKS2, CLIC1, CLK1, CLN8, CMC1, CNOT8, COX4I1, COX6B1, CREM, CSDE1, CSRNP1, CST7, CTSW, CYBA, CYTIP, DCP1A, DDIT3, DDX24, DDX39A, DDX3Y, DNAJA1, DPM1, DUSP14, DUSP2, DYNLL1, EDF1, EEF2, EIF1, EIF1B, EIF3K, EIF4A3, EIF4G2, EIF4H, EIF5, EOLA1, EPC1, ETF1, EVL, EZR, F8A1, FAM177A1, FCGR3A, FGFBP2, FHIT, FOXP1, FTH1, FTL, FUS, G3BP2, GAPDH, GCC2, GEM, GMFG, GNL3, GNLY, GOLGB1, GOSR1, GPR183, GRPEL1, GSPT1, GTF2B, GTF3A, GZMA, GZMB, GZMH, GZMK, GZMM, H2AZ1, H3-3B, H4C3, HBP1, HCST, HLA-B, HLA-C, HLA-DPB1, HNRNPF, HNRNPU, HOPX, HSP90AB1, HSPA5, HSPA8, HSPA9, HSPD1, HSPH1, ICOS, ID3, IDI1, IFITM1, IFITM2, IFRD1, IL27RA, IL2RG, IL32, IL7R, ILF2, IMP4, INSIG1, IRF1, ISCU, ITGB2, JUND, KDM6B, KLF2, KLRB1, KLRD1, KLRG1, KMT2E, KPNA2, KRAS, LEF1, LGALS1, LIMD2, LMNA, LSP1, LYAR, LYPD3, MACO1, MAPRE1, MARCKSL1, MIF, MORF4L2, MT-ATP6, MT-CO2, MT-CYB, MT-ND1, MT-ND2, MT-ND4, MYADM, MYC, MYL12A, MYL12B, MYL6, MYLIP, MYO1F, NANS, NAP1L1, NARS1, NASP, NCR3, NDFIP1, NDUFB9, NEDD8, NELL2, NEU1, NFATC1, NFE2L2, NFKBIA, NFKBID, NGDN, NKG7, NOP53, NOP56, NOP58, NPM1, NR1H2, NR4A1, NR4A3, NRBF2, OAT, OAZ1, OCIAD2, ODC1, PABPC1, PCM1, PDCD4, PER1, PFN1, PHF1, PHLDB3, PIK3IP1, PIM2, PIM3, PLAAT4, PLK3, PNRC1, PPDPF, PPP1CA, PPP1CB, PPP1R15A, PRF1, PRRC2C, PSMB9, PSME1, PTGER4, PTP4A1, PTPRC, PTPRCAP, RAC2, RANGAP1, RASGEF1B, RB1CC1, RBM8A, RELB, RGCC, RHOH, RNF125, RPL21, RPL4, RPL41, RPL9, RPLP0, RPS21, RPS25, RPS26, RSRC2, RSRP1, S100A10, S100A4, S100A6, SAMD3, SAP18, SAP30BP, SAR1A, SARAF, SATB1, SBDS, SC5D, SCML1, SDCBP, SEC61G, SELENOK, SERF2, SERINC1, SERTAD1, SESN2, SFPQ, SH3BGRL3, SLC2A3, SLC71A1, SMN1, SNRPA1, SNRPD2, SNX9, SOCS1, SOCS3, SRSF11, SRSF6, SSH2, SSR2, STK17A, STK17B, STMN1, STRAP, TBC1D15, TBCB, TDG, TIPARP, TMEM123, TMEM258, TMSB10, TMSB4X, TOB1, TSC22D3, TSPO, TSPYL2, TUBA1A, TUBA1B, TUBA4A, TUBB2A, TUBB4B, TXNIP, UAP1, UBC, UBE2A, UBE2B, UBE2D3, USP16, USP3, VAMP8, VPS37B, YIPF5, YPEL5, ZC3HAV1, ZEB1, ZFAND2A, ZFAND5, ZNF267, ZNF331, ZRANB2
Column: Table_2.xlsx-CD8_T_cells-SYMBOL

Genes (303): ABT1, ACTB, ALG13, ALOX5AP, AMD1, AREG, ARHGDIB, ARHGEF1, ARID4B, ARL6IP1, ARPC1B, ARPC3, ARPC4, ATF4, ATP1A1, ATP5F1E, ATP5ME, ATP6V0E1, BIN2, BIRC3, BZW1, C12orf75, C1orf21, CALM2, CAMK4, CASP3, CCNI, CCNL1, CCR7, CCT2, CD2, CD37, CD3D, CD3E, CD3G, CD52, CD55, CD74, CD83, CD8A, CD99, CDC42, CENPC, CFL1, CHD1, CHD2, CHIC2, CIB1, CKLF, CKS2, CLK1, CLN8, CMC1, CNOT8, COX4I1, COX6B1, CREM, CSDE1, CSRNP1, CST7, CTSW, CYBA, CYTIP, DDIT3, DDX24, DDX39A, DDX3Y, DNAJA1, DPM1, DUSP2, DYNLL1, EDF1, EEF2, EIF1, EIF1B, EIF3K, EIF4A3, EIF4G2, EIF4H, EIF5, EOLA1, EPC1, ETF1, EVL, EZR, FAM177A1, FCGR3A, FGFBP2, FOXP1, FTH1, FTL, FUS, G3BP2, GAPDH, GCC2, GEM, GMFG, GNL3, GNLY, GOLGB1, GOSR1, GPR183, GRPEL1, GSPT1, GTF2B, GTF3A, GZMA, GZMB, GZMH, GZMK, GZMM, H2AZ1, H3-3B, H4C3, HBP1, HCST, HNRNPF, HNRNPU, HOPX, HSP90AB1, HSPA5, HSPA8, HSPA9, HSPD1, HSPH1, ICOS, ID3, IDI1, IFITM1, IFITM2, IFRD1, IL27RA, IL2RG, IL32, IL7R, ILF2, IMP4, INSIG1, IRF1, ISCU, ITGB2, JUND, KDM6B, KLF2, KLRB1, KLRD1, KLRG1, KMT2E, KRAS, LEF1, LGALS1, LIMD2, LMNA, LYAR, LYPD3, MACO1, MAPRE1, MARCKSL1, MIF, MORF4L2, MYADM, MYC, MYL12A, MYL12B, MYL6, MYLIP, NANS, NAP1L1, NARS1, NASP, NDFIP1, NDUFB9, NEDD8, NELL2, NFATC1, NFE2L2, NFKBIA, NFKBID, NGDN, NKG7, NOP53, NOP56, NOP58, NPM1, NR1H2, NR4A1, NR4A3, NRBF2, OAT, OAZ1, OCIAD2, ODC1, PABPC1, PCM1, PDCD4, PER1, PFN1, PHLDB3, PIK3IP1, PIM2, PIM3, PLAAT4, PLK3, PNRC1, PPDPF, PPP1CA, PPP1CB, PPP1R15A, PRF1, PRRC2C, PSME1, PTGER4, PTP4A1, PTPRCAP, RAC2, RANGAP1, RASGEF1B, RB1CC1, RELB, RGCC, RHOH, RNF125, RPL21, RPL4, RPL41, RPL9, RPLP0, RPS21, RPS26, RSRC2, RSRP1, S100A10, S100A4, S100A6, SAMD3, SAP18, SAP30BP, SAR1A, SARAF, SATB1, SBDS, SC5D, SCML1, SDCBP, SEC61G, SELENOK, SERF2, SERINC1, SERTAD1, SESN2, SFPQ, SH3BGRL3, SLC2A3, SLC71A1, SMN1, SNRPA1, SNRPD2, SNX9, SOCS1, SOCS3, SRSF11, SRSF6, SSH2, SSR2, STK17A, STK17B, STMN1, STRAP, TBC1D15, TBCB, TDG, TIPARP, TMEM123, TMEM258, TMSB10, TMSB4X, TOB1, TSC22D3, TSPO, TSPYL2, TUBA1A, TUBA1B, TUBA4A, TUBB2A, TUBB4B, UAP1, UBC, UBE2A, UBE2B, UBE2D3, USP16, USP3, VAMP8, VPS37B, YIPF5, YPEL5, ZC3HAV1, ZEB1, ZFAND2A, ZFAND5, ZNF267, ZNF331, ZRANB2
Column: Table_2.xlsx-CD8_T_cells-ENSEMBL

Genes (272): ABCG1, ACTB, ALG13, ALOX5AP, ANAPC16, ANKRD37, ANXA4, ARHGDIB, ARHGEF2, ARID4B, ARID5A, ARL6IP1, ARL6IP5, ARPC1B, ARPC3, ATP1B3, ATP5F1B, ATP5F1E, ATP5MC2, ATP6V0E1, B2M, BANK1, BCAS2, BIRC3, BLOC1S1, BRK1, BTG3, BUD31, BZW1, C1orf162, CALR, CCR7, CCT2, CD19, CD27, CD37, CD48, CD52, CD53, CD55, CD74, CD79B, CD83, CDC42SE2, CHD1, CHD2, CKS2, CLIC1, CNOT1, COPS3, CORO1A, COTL1, COX4I1, CREM, CSDE1, CSNK1D, CYB561A3, CYBA, DBNL, DCP1A, DDX21, DDX39A, DDX5, DNAJA1, DNAJC3, DUSP1, DUT, EAF2, EIF1AY, EIF3A, EIF4A1, EIF4A3, EIF4G2, EIF4H, EIF5, ELL2, ETF1, EVI2B, EVL, EZR, FAM177A1, FCRLA, FGR, FTH1, FYTTD1, G3BP1, GABARAPL2, GABPB1, GALNT2, GGNBP2, GMFG, GNL2, GNL3, GOLGB1, GPN1, GPSM3, GTF2B, GTPBP4, H2AZ1, HBP1, HERPUD1, HLA-DOB, HLA-DPA1, HLA-DPB1, HLA-DQA1, HLA-DRB1, HMGA1, HNRNPA1, HNRNPAB, HNRNPF, HNRNPH1, HNRNPH3, HNRNPK, HSPA5, HSPD1, HSPH1, ICOSLG, IDS, IFI44L, IFITM2, IFNGR1, ILF2, ILF3, INSIG1, KDM4B, KDM6B, KLF2, KMT2E, KPNA2, LAMTOR4, LAPTM5, LDHA, LMNA, LSP1, LTB, LY86, MEF2C, MIDEAS, MKNK2, MORF4L1, MORF4L2, MRPS26, MS4A1, MT-CO1, MT-ND4, MYL12A, NAMPT, NDUFB5, NEDD8, NEU1, NFE2L2, NFKB1, NFKB2, NFKBIA, NINJ1, NIPA2, NOP58, NR1H2, NR3C1, NR4A1, NR4A2, NRBP1, NUCLEOLIN, OSTF1, PCBP1, PDCD4, PFN1, PIM3, PLAC8, POLD4, PPDPF, PPIL4, PPP1CB, PPP1R14A, PPP2CA, PRKCB, PRNP, PSMB9, PSMD11, PTPRCAP, PYCARD, RAB22A, RAC2, RAD23B, RALA, RAN, RAP1B, RARA, RBM25, RBM39, RBM8A, REL, RGCC, RHEB, RNPS1, RPL36A, RPL41, RPS10, RPS21, RPSA, RSRC2, RUBCNL, S100A6, SAFB, SAR1A, SARAF, SC5D, SELENOK, SELL, SEPTIN6, SERF2, SERPINB9, SFPQ, SH3BGRL, SH3BGRL3, SKIL, SLBP, SLC25A3, SLC3A2, SLC71A1, SNRPB, SNRPD2, SNX3, SNX9, SPOCK2, SQSTM1, SRPRA, SRSF11, SRSF2, SRSF3, SSH2, STX5, SYNGR2, SYS1, TBCA, TCL1A, TCP1, TFG, TIMM17A, TLE3, TMED10, TMEM123, TMEM256, TMSB10, TMSB4X, TOB1, TRAF4, TRAPPC1, TSC22D3, TSG101, TSTD1, TUBA1A, TXNIP, U2AF1, UBC, UBE2A, UBE2B, UBE2D3, UCP2, USP16, USP3, VAMP2, VPREB3, WBP11, WTAP, YBX1, YWHAE, ZEB1, ZFAND5, ZFP36L1, ZNF267, ZNF331
Column: Table_2.xlsx-B_cells-SYMBOL

Genes (253): ABCG1, ACTB, ALG13, ALOX5AP, ANAPC16, ANKRD37, ANXA4, ARHGDIB, ARHGEF2, ARID4B, ARID5A, ARL6IP1, ARL6IP5, ARPC1B, ARPC3, ATP1B3, ATP5F1B, ATP5F1E, ATP5MC2, ATP6V0E1, B2M, BANK1, BCAS2, BIRC3, BLOC1S1, BRK1, BTG3, BUD31, BZW1, C1orf162, CALR, CCR7, CCT2, CD19, CD27, CD37, CD48, CD52, CD53, CD55, CD74, CD79B, CD83, CDC42SE2, CHD1, CHD2, CKS2, CNOT1, COPS3, CORO1A, COTL1, COX4I1, CREM, CSDE1, CSNK1D, CYB561A3, CYBA, DBNL, DDX21, DDX39A, DNAJA1, DNAJC3, DUSP1, DUT, EAF2, EIF1AY, EIF3A, EIF4A1, EIF4A3, EIF4G2, EIF4H, EIF5, ELL2, ETF1, EVI2B, EVL, EZR, FAM177A1, FCRLA, FGR, FTH1, FYTTD1, G3BP1, GABARAPL2, GABPB1, GALNT2, GMFG, GNL2, GNL3, GOLGB1, GPN1, GTF2B, GTPBP4, H2AZ1, HBP1, HERPUD1, HMGA1, HNRNPA1, HNRNPAB, HNRNPF, HNRNPH1, HNRNPH3, HNRNPK, HSPA5, HSPD1, HSPH1, ICOSLG, IDS, IFI44L, IFITM2, IFNGR1, ILF2, ILF3, INSIG1, KDM4B, KDM6B, KLF2, KMT2E, LAMTOR4, LAPTM5, LDHA, LMNA, LY86, MEF2C, MIDEAS, MKNK2, MORF4L1, MORF4L2, MRPS26, MS4A1, MYL12A, NAMPT, NDUFB5, NEDD8, NFE2L2, NFKB1, NFKB2, NFKBIA, NINJ1, NIPA2, NOP58, NR1H2, NR3C1, NR4A1, NR4A2, NRBP1, NUCLEOLIN, OSTF1, PCBP1, PDCD4, PFN1, PIM3, PLAC8, POLD4, PPDPF, PPIL4, PPP1CB, PPP1R14A, PPP2CA, PRKCB, PRNP, PSMD11, PTPRCAP, PYCARD, RAB22A, RAC2, RAD23B, RALA, RAN, RAP1B, RARA, RBM25, RBM39, REL, RGCC, RHEB, RNPS1, RPL36A, RPL41, RPS10, RPS21, RPSA, RSRC2, RUBCNL, S100A6, SAFB, SAR1A, SARAF, SC5D, SELENOK, SELL, SEPTIN6, SERF2, SERPINB9, SFPQ, SH3BGRL, SH3BGRL3, SKIL, SLBP, SLC25A3, SLC3A2, SLC71A1, SNRPB, SNRPD2, SNX3, SNX9, SPOCK2, SQSTM1, SRPRA, SRSF11, SRSF2, SRSF3, SSH2, STX5, SYNGR2, SYS1, TBCA, TCL1A, TCP1, TFG, TIMM17A, TLE3, TMED10, TMEM123, TMEM256, TMSB10, TMSB4X, TOB1, TRAF4, TRAPPC1, TSC22D3, TSG101, TSTD1, TUBA1A, U2AF1, UBC, UBE2A, UBE2B, UBE2D3, UCP2, USP16, USP3, VAMP2, VPREB3, WBP11, WTAP, YBX1, YWHAE, ZEB1, ZFAND5, ZFP36L1, ZNF267, ZNF331
Column: Table_2.xlsx-B_cells-ENSEMBL

Genes (14): CAPZA1, CD37, CD52, F2R, HNRNPDL, IL32, MT-ND4, RPL10, RPL39, RPS10, RPS21, RPS28, RPS4X, U2AF1
Column: Table_2.xlsx-NK_cells-SYMBOL

Genes (13): CAPZA1, CD37, CD52, F2R, HNRNPDL, IL32, RPL10, RPL39, RPS10, RPS21, RPS28, RPS4X, U2AF1
Column: Table_2.xlsx-NK_cells-ENSEMBL

Genes (346): ABRACL, ACTB, ADA2, AGTRAP, AIF1, ALDH1A1, ALDH1A2, ANAPC16, ANXA1, AP1S2, AP2S1, APEX1, AQP9, ARHGDIB, ARID5B, ARPC1B, ARPC3, ASGR1, ASPH, ATF4, ATP2B1, ATP5F1C, ATP5MC2, ATP5MG, ATP5MJ, ATP5MK, ATP5PD, ATP6V0B, ATP6V0E1, ATP6V1F, ATP6V1G1, BAX, BCL2A1, BID, BLVRB, BRK1, BST1, BTF3, BTG1, BZW1, C12orf57, C1orf162, CA2, CALM2, CAPG, CARS2, CCDC71L, CCL2, CCL7, CD14, CD44, CD48, CD63, CD68, CD74, CD82, CDA, CDC42, CDC42EP3, CFP, CHIC2, CHMP4B, CKLF, CLEC12A, CLEC4A, CLEC4E, CLEC7A, CMTM3, CNOT1, COMMD6, CORO1A, COX5B, COX7A2L, COX7C, COXFA4L3, CRIP1, CSF2RA, CSTA, CSTB, CTSD, CTSL, CTSS, CXCL1, CXCL3, CXCL8, CYBA, DDX5, DNAJB1, DOT1L, DRAM1, EEF1A1, EEF1B2, EGR1, EID1, EIF3E, EIF3H, EIF3L, EIF3M, EIF4A3, EMP1, EMP3, ERP29, ESD, EVI2B, FABP5, FAM50A, FDX1, FGL2, FGR, FIS1, FNDC3B, FNIP2, FOLR3, FOS, FOSL2, FPR1, GABARAP, GEM, GLRX, GMFG, GPX1, GSTP1, H2AC18, HACD4, HINT1, HLA-A, HLA-DRA, HLA-DRB5, HLA-E, HMGA1, HMGB2, HMGN3, HMOX1, HSD17B11, HSP90AA1, HSPA1A, HSPA1B, HSPA8, IER2, IER3, IER5, IFI27, IFI27L2, IFI44L, IFI6, IFITM1, IFITM10, IFITM3, IL1RN, INHBA, IQGAP1, IRAK2, ISG15, ITGA5, ITGAX, ITGB8, ITM2B, JAML, JARID2, LAMTOR2, LAMTOR4, LGALS2, LGALS3, LMNA, LRRFIP2, LSM6, LST1, LTA4H, LY6E, LY86, LYZ, MAD1L1, MAFB, MBP, MCL1, MEF2C, MET, MGAT1, MGLL, MICOS10, MMP19, MS4A6A, MSC, MT-CO1, MT-CO2, MT-ND3, MT-ND4, MT1X, MTF1, NAAA, NACA, NBPF10, NBPF15, NCF1, NCF2, NDUFA3, NDUFB1, NDUFB5, NDUFB6, NDUFS5, NDUFS6, NDUFS7, NEDD8, NEU4, NFAT5, NFKBIZ, NOP10, NR4A3, NRP2, NUP214, OAS1, OSTC, PFN1, PGLS, PHLDA1, PLAC8, PLAUR, PNP, PPCS, PPDPF, PSAP, PSMB10, PSMB9, PSME1, PTMA, PYCARD, RAB8B, RACK1, RBP7, REL, RGCC, RHEB, RHOBTB3, RNASE6, RPL10, RPL12, RPL13, RPL13A, RPL14, RPL15, RPL18, RPL21, RPL22, RPL23, RPL24, RPL26, RPL27, RPL27A, RPL29, RPL3, RPL31, RPL32, RPL34, RPL36A, RPL38, RPL39, RPL4, RPL5, RPL6, RPL7, RPL7A, RPL9, RPLP1, RPS10, RPS13, RPS14, RPS15A, RPS18, RPS20, RPS21, RPS23, RPS24, RPS26, RPS27A, RPS28, RPS3A, RPS4X, RPS5, RPS6, RPS8, S100A10, S100A12, S100A8, SAT1, SCO2, SDC2, SDHC, SEC11A, SEC61G, SELENOH, SEMA6B, SERF2, SERP1, SERPINB1, SERPINB2, SH3BGRL, SLC25A5, SLC25A6, SLC7A11, SLC7A7, SNRPD2, SOD2, SORL1, SPG21, SPHK1, SQSTM1, SRGN, SRSF5, SSBP1, SULT1A1, TALDO1, TBCA, THBS1, TIMM10, TKT, TLE5, TMEM107, TMEM160, TMEM219, TMEM256, TMEM258, TMSB10, TNF, TNFRSF18, TNFSF13B, TPT1, TRAPPC1, TSPO, TUBA1A, TXN, TYMP, TYROBP, U2AF1, UBE2L6, UQCRB, UQCRH, VAMP8, VAPA, VSIR, WDR74, WTAP, YBX3, ZEB2, ZFP36, ZNF267, ZNHIT1
Column: Table_2.xlsx-cMonocytes-SYMBOL

Genes (325): ABRACL, ACTB, ADA2, AGTRAP, ALDH1A1, ALDH1A2, ANAPC16, ANXA1, AP1S2, AP2S1, APEX1, AQP9, ARHGDIB, ARID5B, ARPC1B, ARPC3, ASGR1, ASPH, ATF4, ATP2B1, ATP5F1C, ATP5MC2, ATP5MG, ATP5MJ, ATP5MK, ATP5PD, ATP6V0B, ATP6V0E1, ATP6V1F, ATP6V1G1, BAX, BCL2A1, BID, BLVRB, BRK1, BST1, BTF3, BTG1, BZW1, C12orf57, C1orf162, CA2, CALM2, CAPG, CARS2, CCDC71L, CCL2, CCL7, CD14, CD44, CD48, CD63, CD68, CD74, CD82, CDA, CDC42, CDC42EP3, CFP, CHIC2, CHMP4B, CKLF, CLEC12A, CLEC4A, CLEC4E, CLEC7A, CMTM3, CNOT1, COMMD6, CORO1A, COX5B, COX7A2L, COX7C, COXFA4L3, CRIP1, CSF2RA, CSTA, CSTB, CTSD, CTSL, CTSS, CXCL1, CXCL3, CXCL8, CYBA, DNAJB1, DOT1L, DRAM1, EEF1A1, EEF1B2, EGR1, EID1, EIF3E, EIF3H, EIF3L, EIF3M, EIF4A3, EMP1, EMP3, ERP29, ESD, EVI2B, FABP5, FAM50A, FDX1, FGL2, FGR, FIS1, FNDC3B, FNIP2, FOLR3, FOS, FOSL2, FPR1, GABARAP, GEM, GLRX, GMFG, GPX1, GSTP1, HACD4, HINT1, HLA-DRB5, HMGA1, HMGB2, HMGN3, HMOX1, HSD17B11, HSP90AA1, HSPA8, IER2, IER5, IFI27, IFI27L2, IFI44L, IFI6, IFITM1, IFITM10, IFITM3, IL1RN, INHBA, IQGAP1, IRAK2, ISG15, ITGA5, ITGAX, ITGB8, ITM2B, JAML, JARID2, LAMTOR2, LAMTOR4, LGALS2, LGALS3, LMNA, LRRFIP2, LSM6, LTA4H, LY6E, LY86, LYZ, MAD1L1, MAFB, MBP, MCL1, MEF2C, MET, MGAT1, MGLL, MICOS10, MMP19, MS4A6A, MSC, MT1X, MTF1, NAAA, NACA, NCF1, NCF2, NDUFA3, NDUFB1, NDUFB5, NDUFB6, NDUFS5, NDUFS6, NDUFS7, NEDD8, NEU4, NFAT5, NFKBIZ, NOP10, NR4A3, NRP2, NUP214, OAS1, OSTC, PFN1, PGLS, PHLDA1, PLAC8, PLAUR, PNP, PPCS, PPDPF, PSAP, PSMB10, PSME1, PTMA, PYCARD, RAB8B, RACK1, RBP7, REL, RGCC, RHEB, RHOBTB3, RNASE6, RPL10, RPL12, RPL13, RPL13A, RPL14, RPL15, RPL18, RPL21, RPL22, RPL23, RPL24, RPL26, RPL27, RPL27A, RPL29, RPL3, RPL31, RPL32, RPL34, RPL36A, RPL38, RPL39, RPL4, RPL5, RPL6, RPL7, RPL9, RPLP1, RPS10, RPS13, RPS14, RPS15A, RPS20, RPS21, RPS23, RPS24, RPS26, RPS27A, RPS28, RPS3A, RPS4X, RPS5, RPS6, RPS8, S100A10, S100A12, S100A8, SAT1, SDC2, SDHC, SEC11A, SEC61G, SELENOH, SEM1, SEMA6B, SERF2, SERP1, SERPINB1, SERPINB2, SH3BGRL, SLC25A5, SLC25A6, SLC7A11, SLC7A7, SNRPD2, SORL1, SPG21, SPHK1, SQSTM1, SRGN, SRSF5, SSBP1, SULT1A1, TALDO1, TBCA, THBS1, TIMM10, TKT, TLE5, TMEM107, TMEM160, TMEM219, TMEM256, TMEM258, TMSB10, TNFRSF18, TNFSF13B, TPT1, TRAPPC1, TSPO, TUBA1A, TXN, TYMP, TYROBP, U2AF1, UBE2L6, UQCRB, UQCRH, VAMP8, VAPA, VSIR, WDR74, WTAP, YBX3, ZEB2, ZFP36, ZNF267, ZNHIT1
Column: Table_2.xlsx-cMonocytes-ENSEMBL

Genes (8): BTG1, EEF1A1, EIF3L, FOSB, ITGA5, PDCD6, RPS21, VSIR
Column: Table_2.xlsx-ncMonocytes-SYMBOL; Table_2.xlsx-ncMonocytes-ENSEMBL

Genes (83): ANXA2, APOBEC3A, ATG16L2, B2M, C3AR1, CASP1, CD14, CD300E, CD36, CFD, DOK2, DUSP6, EEF1A1, EIF1, EPSTI1, FCER1G, GBP1, GIMAP4, GIMAP7, GLUL, GRN, HLA-A, HLA-C, HSPA8, IFI44, IFI44L, IFI6, IFIT1, IFIT3, IFITM1, IFITM3, IRF7, ISG15, LAP3, LY6E, MRPL41, MS4A4A, MT-CO1, MT-CO2, MT-CO3, MT-CYB, MT-ND2, MT-ND3, MX1, NADK, NAGK, NMI, OAS1, PSMA4, RNF181, RPL10, RPL10A, RPL13, RPL21, RPL3, RPL36A, RPL4, RPL5, RPL6, RPL7, RPL9, RPS10, RPS15A, RPS19, RPS2, RPS23, RPS26, RPS27A, RPS3A, RPS4X, RPS4Y1, RPS6, RPS8, S100A11, S100A8, S100A9, SERPING1, SLC25A6, SMCO4, TNFSF10, TP53, USP18, XAF1
Column: Table_2.xlsx-mDC-SYMBOL

Paper: PMC8964997 (part 1 of 2)
